Paper: PMC11099208
Gene lists read by software from the paper's tables and supplementary files (Rummagene). Names were converted to human gene symbols, whatever the organism studied; row order is not kept.

Column: DataSheet_1.docx-0-Antibody
Genes (10): CCR7, CD24, CD4, CD44, CD69, CD8A, ITGAE, ITGAL, ITGB7, SELL

Column: DataSheet_1.docx-3-Activation_genes
Genes (26): ACTN1, ADORA2A, DGKZ, ELF4, EMILIN1, GSN, HLA-DOA, IL12RB1, IMPDH1, ITGAL, JUND, LGALS1, MYO18A, NDRG1, NFKBID, PGLYRP2, PREX1, PRR7, RAC2, RARA, RPS6KA1, SLA2, TIPE2, TNFRSF1B, TNFRSF9, TSPAN32

Column: DataSheet_1.docx-3-Adhesion_genes
Genes (27): ACP5, ACTN1, ADORA2A, AKNA, BAIAP2, EMILIN1, ERF, FXYD5, GSN, HLA-DOA, IL12RB1, ITGAL, ITGB7, JUP, LGALS1, MYO18A, NFKBID, PKP3, PREX1, PVR, RAC2, RARA, STK10, STK4, TIPE2, TNFRSF18, TSPAN32
